Paper: PMC5486930
Gene lists read by software from the paper's tables and supplementary files (Rummagene). Names were converted to human gene symbols, whatever the organism studied; row order is not kept.

Column: 198_2017_4004_MOESM1_ESM.docx-0-Symbol
Caption: 96-well plates, were used. The catalogued arrays for Rat Osteogenesis (PARN-026Z) and Rat Osteoporosis (PARN-**1**)  (DOCX 18 kb)
Genes (89): TGFB3, COL1A2, BMPR1B, BMP1, BGLAP, BMP6, SOST, BMP4, TGFBR1, BMPR2, ITGAM, GLI1, ICAM1, PHEX, B2M, SMAD3, PDGFA, SMAD1, EGF, DLX5, ANXA5, NFKB1, MMP10, AHSG, CDH11, HPRT1, MMP9, IGF1, TGFBR2, MMP2, TGFB2, BMPR1A, VDR, SMAD2, TNF, ACTB, BMP7, TNFSF11, COL14A1, ACVR1, CSF1, MMP8, SPP1, COL5A1, BGN, SMAD4, CSF3, ITGAV, FGFR2, GDF10, VCAM1, SERPINH1, COL2A1, COMP, BMP2, COL10A1, TGFBR3, FGF2, SOX9, CHRD, VEGFA, RPLP1, FLT1, ITGA2, SMAD5, SP7, FGFR1, COL4A1, COL1A1, ITGA3, TWIST1, CTSK, CSF2, IGF1R, ITGB1, ALPL, IHH, TGFB1, VEGFB, BMP3, BMP5, COL6A1, RUNX2, COL3A1, FN1, NOG, CD36, LDHA, FGF1
